Paper: PMC8891013
Gene lists read by software from the paper's tables and supplementary files (Rummagene). Names were converted to human gene symbols, whatever the organism studied; row order is not kept.

Column: 41586_2022_4421_MOESM15_ESM.xlsx-Extended_Data_Fig_8b-NAME
Genes (18): HSPE1 ATP5PF COX5B KGD4 SOD1 NDUFV3 COX5A SLC25A4 AHCYL1 NDUFS5 ATP5IF1 SNAP29 TXNRD1 AKR1B10 OGDHL TSPO MMAB MRPL32

Column: 41586_2022_4421_MOESM10_ESM.xlsx-ED_Fig_2b-Unnamed_0
Genes (258): CCL2 IL1A CXCR1 MAPKAPK2 XCL1 ICAM4 PDGFRB IL24 RAF1 MME IFNL2 MAPK1 CD44 NFKB1 LILRA3 LTBR CLU IL9 IL31 TLR8 CD14 IFNA4 IL17B IL27 CLEC5A PDGFB CCL18 LILRB2 DEFB103B FADD CCL15 C8G BST1 MAF TNFSF15 CCL20 C8B CD58 CR1 IL6 MAP4K4 SOCS3 CEACAM6 IL33R PTPN2 CSF1 IL22RA2 NFIL3 CD276 SLC2A1 GPI CEACAM8 ICAM1 DEFB103A IL17C CCL22 C1R KIR3DL1 TNFRSF8 IFNB1 CD274 TNFRSF10C IL7 CCL11 LILRA1 SYK ITGA5 ATM CCL16 CXCL2 SMAD5 CD40 CD209 CD59 IL23R PSMB7 RELB IL1B GATA3 CXCL10 CXCR2 IL12B TNFAIP6 PTAFR CCL23 IL10 CCR10 IL1RN TSLP ZBTB16 IL33 C6 CLEC7A KIT C9 DEFB4A TAL1 ITLN2 CDH5 MRC1 TGFBR2 PTK2 MBL2 MASP2 NOS2 IL13 AIRE IL4R SELE BATF3 MAPK14 ITLN1 CD70 IFNL1 FCGR2A LILRA2 CMKLR1 CCRL2 CTNNB1 CCL19 CD55 ITGB2 HLA-DRA CFI IL23A IL6ST S100A8 IFNA2 PECAM1 CSF3R IL19 FCER1A IRF1 PLAU TLR2 LGALS3 BCL3 IL37 VTN POLR1G CAMP IL36RN IL4 TIRAP OLFM4 CD9 STAT5A ATG7 C7 TGFBI IL32 TNFSF12 RTRAF CXCL8 FCER1G PTGS2 IL13RA1 CLEC6A TRAF6 CD1A SPP1 CEACAM1 IL36R IL1R1 AICDA ATG5 CCL13 FN1 CD163 IRGM CD99 EGR1 CXCL1 MARCO FCAR ITGAM CTSC IL1RAP CSF2 MIF IL1R2 STING1 TLR4 TNFSF11 CXCL9 NOD1 ATG12 BID LIF TGFBR1 C3 ATG10 PSMB8 IL21 CARD9 CEBPB ICAM5 CASP10 STAT3 IL2 AHR LILRA6 RELA IL3 IRAK3 RORC S100A9 RAG1 ELP1 PPBP LTB4R2 C4BPA ILF3 THY1 KIR3DL3 CTSG C1QBP IFNAR2 CLEC4A IL36B PLA2G2E NFKBIA FCGR2B LTB4R IL36A BCL10 DEFB1 ITGA6 BCL6 RAG2 IL20 MASP1 IL17F IL18 KIR3DL2 NFKB2 KLRG2 B3GAT1 IRAK2 PLA2G2A IL25 IL17A CYBB IL26 CCL4 CCL26 LTF NLRP3 IL5 FKBP5 CCL3 HRAS C8A ITGA2B KCNJ2 LY96 LILRB3 IL22
